Source: Rummagene, which extracts columns of genes from supplementary tables. Genes are given as human symbols even where the study used another organism, and not in the table's order.

Genes (10): EDNRB, GBE1, LAMA3, LAMC2, MYO5A, PPIB, PRKDC, RYR1, SCN4A, STX17
Column: v1.xml-Table_3-Gene

Paper: PMC3297474
